Paper: PMC3122883
Source: Rummagene, which extracts columns of genes from supplementary tables. Genes are given as human symbols even where the study used another organism, and not in the table's order.

Column: v1.xml-Table_I-Gene
Genes (16): ABCC5, APBA2, CAPG, CD44, DAD1, DMP1, EPM2A, GP1BB, HLTF, IL13, IRF5, LTB4R, PRSS50, RUNX3, SEZ6L, TMEFF1
